Paper: PMC12308580
Gene lists read by software from the paper's tables and supplementary files (Rummagene). Names were converted to human gene symbols, whatever the organism studied; row order is not kept.

Column: wjh-17-7-106795.nxml-Table_1-Target_protein
Genes (16): SIX1, JAK2, MUC1, IGF1, ZEB1, RRAGD, COL1A1, CD274, AFP, AURKA, CXCR4, VEGFA, AKT2, IFITM3, DLX2, SRSF9
